Paper: PMC3920946
Gene lists read by software from the paper's tables and supplementary files (Rummagene). Names were converted to human gene symbols, whatever the organism studied; row order is not kept.

Column: cddis2013393x3.xls-Sheet1-Unnamed_2
Caption: Click here for additional data file
Genes (39): ACAA1 ACAT2 ACSS1 ADH1C ALDH1L1 ALDH3A1 ALDH6A1 ALDH7A1 ALDH9A1 ALDOA AMD1 ASNS B4GALT5 BCAT1 CHKA CS DLD DOLPP1 ENO1 FBP1 FUCA2 GALK1 GOT2 HEXA HMBS IDH2 MAN2B1 NDUFS7 PAPSS2 PIGH PIP5K1A PKLR PLA2G12A PLPP3 PPA2 SDS SPCS3 TXNRD2 XYLT2

Column: cddis2013393x3.xls-Sheet1-Unnamed_3
Caption: Click here for additional data file
Genes (41): ACAT2 ACO2 ACOX1 ACSL1 ADH5 ALDH3A2 ALDH3B1 ALDH7A1 ALDH9A1 ALDOC ALG5 ASL ATIC B4GALT7 CAD CHKB CTH DGKZ ENGASE ENO3 GALK2 GALNT12 GOT1 GOT2 HEXA HEXB LDHA NDUFA10 PAPSS1 PDHA2 PHGDH PIGM PIKFYVE PKM PMM1 PTGES2 SDHA SPCS1 SRM SYNJ1 UROS

Column: cddis2013393x3.xls-Sheet1-Unnamed_4
Caption: Click here for additional data file
Genes (45): ACAA1 ACACA ACSS1 ADH1C ALDH1A2 ALDH1A3 ALDH3A1 ALDH3A2 ALDH7A1 ALDH9A1 ASS1 CSGALNACT2 CTPS2 DLD DPM3 ENO2 ETNK1 EXTL3 GALE GALNT1 GLB1 GLUL GOT1 GPAM GPT2 HADHA HEXB INPP5B MDH1 NDUFA5 NEU2 PDHB PFKP PIGB PIP4K2B PMM2 PRPS1 PSPH PTGES SDHD SEC11C SEPHS1 ST3GAL1 TYMS UROD

Column: cddis2013393x3.xls-Sheet1-Unnamed_5
Caption: Click here for additional data file
Genes (44): ACACB ACOT2 ACSL1 ADH5 ALDH1A1 ALDH1B1 ALDH3B1 ALDH9A1 ALDOA ASL CHST11 CPOX DLAT DLD DPM1 GALNS GALNT4 GGT5 GLUD2 GOT1 HK1 LDHD MAN2C1 MANBA MAOA MDH2 MLYCD NAGA NDUFB2 PDHA1 PFKL PGAP1 PIK3CD PIP4K2C PLPP3 PMM1 PRPS2 PTGIS SDHC SHMT2 SMS SPCS2 SRM UMPS

Column: cddis2013393x3.xls-Sheet1-Unnamed_6
Caption: Click here for additional data file
Genes (45): ACAA1 ACAT2 ADSL ALDH1A3 ALDH2 ALDH3A1 ALDH3A2 ALDH7A1 ALDH9A1 ALDOC ARG1 ASS1 B3GALT5 BAAT BCAT2 CHSY1 CMPK1 COX6A1 CTH DGKZ DPAGT1 FECH FUCA1 GALNT10 GLUD1 GOT2 HK2 IDH1 LDHA LTA4H MAN2B1 MAOB MTHFD1L NAGLU PDHA1 PFKM PGM2 PIK3CA PIP4K2A RDH10 SDHB SEC11A SHMT1 SHMT2 SMS

Column: cddis2013393x3.xls-Sheet1-Unnamed_7
Caption: Click here for additional data file
Genes (44): ACOX3 ALDH1A3 ALDH1B1 ALDH3A2 ALDH3B1 ALDH7A1 ALDH9A1 ALG1 ATIC CAD CBS CHST3 CS CTH CTSA DTYMK EHHADH GALNT13 GART GGT5 GLA GLS GPAM GPI HEXA HK1 HK3 HSD17B4 IDUA KYNU MAOA MAOB ME1 MLYCD MTHFD1 NDUFB9 PI4KB PMM2 PPOX PTEN RDH11 SHMT1 SUCLG1 UGDH

Column: cddis2013393x3.xls-Sheet1-Unnamed_8
Caption: Click here for additional data file
Genes (35): ACACA ACO2 ACOX1 AHCYL2 ALAD ALDH1A3 ALDH1B1 ALDH2 ALDH3A2 ALDH7A1 ALG2 CBS DGAT1 ECHS1 GALNT6 GLB1 GLS2 GOT1 GUSB HEXB HK1 HK2 IMPDH1 ITPKA MAOA MAOB MTHFD1L MTHFD2 NDUFS2 NME3 PFKFB3 PGD PI4KA SUCLG2 TBXAS1

Column: cddis2013393x3.xls-Sheet1-Unnamed_9
Caption: Click here for additional data file
Genes (36): ACACB ADSL AHCY AHCYL2 ALDH1B1 ALDH2 ALDH7A1 BLVRB CPS1 CPT1A CTH DDC EHHADH FAH GALNS GALNT5 GNS GRHPR HADHA HK2 HK3 IDH3G IMPDH2 MANBA MAOB MTHFD1 NDUFS1 NME6 OCRL PFKFB2 PIK3C2B PLA2G4A PNPLA4 RPIA RPN2 SUCLA2

Column: cddis2013393x3.xls-Sheet1-Unnamed_10
Caption: Click here for additional data file
Genes (32): ACAT2 ACSL3 ADSS2 AHCY AHCYL1 ALDH1B1 ALDH2 ALDH9A1 ALOX5 APRT BCAT2 BLVRA CPT2 DDOST EHHADH FUCA1 GALNT2 GAPDH GLDC HGD HK3 IDH3B MAOB MTR NDUFA6 NEU1 NME1 PIK3C3 RPE SGSH SORD SYNJ2

Column: cddis2013393x3.xls-Sheet1-Unnamed_11
Caption: Click here for additional data file
Genes (31): ACADM ACOX1 ADK ADSS1 AGA AHCYL1 AKR1B1 ALDH2 ALDH3A2 ARSB CBR1 CRAT DAD1 DDC DLD GALNT7 GLB1 HMGCL HMOX1 IDH3A MAOA MAOB MAT1A MTHFD2 NDUFB3 NME7 PIK3CB PKLR PLCG1 TALDO1 UAP1

Column: cddis2013393x3.xls-Sheet1-Unnamed_12
Caption: Click here for additional data file
Genes (29): AK1 ALDH7A1 BDH1 CYP1B1 DDC DPYD EHHADH GAA GALNT3 GFPT1 GMDS HMOX2 IMPA1 MAOA MAOB MAT1A MAT2B NDUFB4 NEU1 PCCB PDHA2 PGM1 PGM3 PKM PNP PTGS2 RPN1 SUCLG1 XDH

Column: cddis2013393x3.xls-Sheet1-Unnamed_13
Caption: Click here for additional data file
Genes (29): ACSL3 ACY3 AGA AK5 ALDH1B1 DDC ECHS1 GCAT GCNT3 GFPT2 GMDS GMPPA HMGCS2 IDO1 IMPA2 MAN1B1 MAOA MAT2A MAT2B NAGA NDUFS6 PCCA PDHB PFKP PGM2 PIPOX PTGS1 RRM1 SUCLG2

Column: cddis2013393x3.xls-Sheet1-Unnamed_14
Caption: Click here for additional data file
Genes (27): AACS ACADS AGPS ALDH2 ARSA DLAT ECHS1 GATM GBA1 GLUL GMPPA GMPPB HADHA HMGCS2 HNMT INPP1 MAN1A1 MAT2A MDH1 NDUFA3 NME3 PFKL PRPS1 RRM2 SCLY ST3GAL1 TYR

Column: cddis2013393x3.xls-Sheet1-Unnamed_15
Caption: Click here for additional data file
Genes (23): ACADM ALDH5A1 ALDOA DNMT1 ECH1 FH GAMT GBA1 GMPPB HADHA INPP4A MAN1A2 MCEE NDUFC2 NME6 PCCB PDHA1 PFKM PNMT PPAT PRPS2 PYCR2 TYMS

Column: cddis2013393x3.xls-Sheet1-Unnamed_16
Caption: Click here for additional data file
Genes (22): ABAT ACY3 ADH5 ALDOC CAT G6PD GALC GNE GPI INPP4B IVD LDHA MDH2 ME2 MGAT1 NDUFS8 NME1 PCCA PYCR3 SARDH SCP2 TK2

Column: cddis2013393x3.xls-Sheet1-Unnamed_17
Caption: Click here for additional data file
Genes (20): BPGM CHDH CKMT2 CROT ECHS1 GFUS GLA GLUD2 INPPL1 LDHB MAN2A1 MCCC1 MCEE ME3 NAGK NDUFV3 NME7 RBKS SUCLA2 TK1

Column: cddis2013393x3.xls-Sheet1-Unnamed_18
Caption: Click here for additional data file
Genes (18): ALDH6A1 AMDHD2 FCSK GLUD1 GLUD2 H6PD HADHA INPP5A MAN2A2 MCCC2 MDH1 NAGLU NDUFS5 PGAM1 PNP SDHA SOD1 TYMP

Column: cddis2013393x3.xls-Sheet1-Unnamed_19
Caption: Click here for additional data file
Genes (16): ACADM ALDH6A1 BAAT GFUS GLS GLUD1 HADHB IDUA ITPKB MDH2 MGAT2 NDUFB10 PGK1 RRM1 SDHD UCK2

Column: cddis2013393x3.xls-Sheet1-Unnamed_20
Caption: Click here for additional data file
Genes (16): ACADSB AK3 AMACR AUH FUT8 GLS GLS2 GUSB HAGH HEXA MMUT NDUFS3 PGK2 PIK3C2A RRM2 SDHC

Column: cddis2013393x3.xls-Sheet1-Unnamed_21
Caption: Click here for additional data file
Genes (16): ABAT ACADSB ACOX3 ASAH1 B4GALT1 CPS1 GLO1 GLS2 HEXB HPRT1 NDUFB6 PHYH PIK3C2G SDHB TPI1 UPP1

Column: cddis2013393x3.xls-Sheet1-Unnamed_22
Caption: Click here for additional data file
Genes (14): ACADM ACSS1 ALDH5A1 ALDH9A1 B4GALT3 CDA CPS1 FCSK GMPS GNPAT GNS NDUFB1 PCK2 PLCB1

Column: cddis2013393x3.xls-Sheet1-Unnamed_23
Caption: Click here for additional data file
Genes (14): ABAT ACAD8 ACOX3 AK2 ALDH18A1 ALDH3A2 DCTD GNPNAT1 LDHA MGAT4B NDUFA7 PC PLCG2 SGSH

Column: cddis2013393x3.xls-Sheet1-Unnamed_24
Caption: Click here for additional data file
Genes (13): ACLY ALDH7A1 ARG2 ARSB CAT CTPS1 MGAT5 MMUT NANS NDUFV1 PAICS PGM1 PLCD3

Column: cddis2013393x3.xls-Sheet1-Unnamed_25
Caption: Click here for additional data file
Genes (10): ABAT ACP2 ADA ALDH1B1 CMAS COXFA4 DPYD OAT PGM2 PLCD4

Column: cddis2013393x3.xls-Sheet1-Unnamed_26
Caption: Click here for additional data file
Genes (9): ADSS2 ALDH2 ATP6V0C DLD GATM NDUFB8 NME4 PLCD1 RENBP

Column: cddis2013393x3.xls-Sheet1-Unnamed_27
Caption: Click here for additional data file
Genes (9): ADSS1 ATP6V0D2 DHODH GAMT NDUFA9 PCK2 PDHA2 PLCB4 UXS1

Column: cddis2013393x3.xls-Sheet1-Unnamed_28
Caption: Click here for additional data file
Genes (7): ATP6V0D1 CKB NDUFB5 PC PDHB PLCB3 PPAT

Column: cddis2013393x3.xls-Sheet1-Unnamed_29
Caption: Click here for additional data file
Genes (6): ACYP2 ATP6V0A1 DLAT GMPR NDUFA11 PRODH

Column: cddis2013393x3.xls-Sheet1-Unnamed_30
Caption: Click here for additional data file
Genes (6): ACYP1 ATP6V0A2 GMPR2 NDUFS4 PDHA1 PYCR1

Column: cddis2013393x3.xls-Sheet1-Unnamed_31
Caption: Click here for additional data file
Genes (5): ADH1C ATP6V1H GART GRHPR NDUFB7

Column: cddis2013393x2.xls-Sheet1-Gene
Caption: Click here for additional data file
Genes (778): AACS AADAT AASS ABAT ABCA1 ACAA1 ACACA ACACB ACAD10 ACAD11 ACAD8 ACAD9 ACADM ACADS ACADSB ACAT2 ACLY ACO1 ACO2 ACOT2 ACOX1 ACOX3 ACP1 ACP2 ACSL1 ACSL3 ACSL5 ACSS1 ACSS2 ACY1 ACY3 ACYP1 ACYP2 ADA ADCY9 ADH1C ADH5 ADK ADSL ADSS1 ADSS2 AGA AGL AGMAT AGPS AHCY AHCYL1 AHCYL2 AK1 AK2 AK3 AK5 AKR1A1 AKR1B1 AKR1C1 AKR1C4 AKR1D1 AKR7A2 ALAD ALDH18A1 ALDH1A1 ALDH1A2 ALDH1A3 ALDH1B1 ALDH1L1 ALDH2 ALDH3A1 ALDH3A2 ALDH3B1 ALDH4A1 ALDH5A1 ALDH6A1 ALDH7A1 ALDH9A1 ALDOA ALDOC ALG1 ALG10 ALG2 ALG5 ALOX5 AMACR AMD1 AMDHD2 AMPD2 AMPD3 ANPEP APRT ARG1 ARG2 ARSA ARSB ASAH1 ASL ASNS ASRGL1 ASS1 ATIC ATP5F1A ATP5F1B ATP5F1C ATP5F1D ATP5MC3 ATP5ME ATP5MF ATP5MG ATP5PB ATP5PD ATP5PF ATP6V0A1 ATP6V0A2 ATP6V0C ATP6V0D1 ATP6V0D2 ATP6V1A ATP6V1B1 ATP6V1B2 ATP6V1C1 ATP6V1D ATP6V1E1 ATP6V1E2 ATP6V1F ATP6V1G1 ATP6V1H ATP8A1 AUH B3GALT5 B3GALT6 B3GAT3 B4GALNT1 B4GALT1 B4GALT3 B4GALT5 B4GALT7 BAAT BCAT1 BCAT2 BDH1 BLVRA BLVRB BPGM BTD C1GALT1 CA5B CAD CANT1 CAT CBR1 CBS CD38 CDA CDIPT CDS2 CEPT1 CERT1 CES2 CHDH CHKA CHKB CHPF CHPF2 CHPT1 CHST11 CHST14 CHST2 CHST3 CHSY1 CKB CKMT2 CLYBL CMAS CMPK1 COASY COMT COMTD1 COQ3 COQ6 COQ7 COX4I1 COX5A COX5B COX6A1 COX6B1 COX6C COX7A2 COX7A2L COX7C COX8A COXFA4 CPOX CPS1 CPT1A CPT1B CPT2 CRAT CRLS1 CROT CS CSGALNACT1 CSGALNACT2 CTH CTPS1 CTPS2 CTSA CYBRD1 CYC1 CYP1B1 CYP27A1 CYP4F12 CYP51A1 CYP7B1 DAD1 DCK DCT DCTD DCXR DDC DDOST DEGS1 DGAT1 DGKZ DGUOK DHODH DLAT DLD DNMT1 DOLPP1 DPAGT1 DPM1 DPM3 DPYD DPYSL2 DPYSL3 DTYMK DUT ECH1 ECHS1 EHHADH EHMT1 EHMT2 ELOVL4 ENGASE ENO1 ENO2 ENO3 ENPP1 ENPP3 ENTPD1 ENTPD2 ENTPD5 ESD ETFA ETFB ETFDH ETNK1 EXT1 EXT2 EXTL3 FAH FASN FBP1 FCSK FDFT1 FDPS FECH FH FLAD1 FPGS FUCA1 FUCA2 FUT3 FUT8 G6PC3 G6PD GAA GAL3ST1 GALC GALE GALK1 GALK2 GALNS GALNT1 GALNT10 GALNT12 GALNT13 GALNT14 GALNT2 GALNT3 GALNT4 GALNT5 GALNT6 GALNT7 GALT GAMT GAPDH GAPDHS GART GATM GBA1 GCAT GCDH GCLC GCLM GCNT3 GCSH GDA GFPT1 GFPT2 GFUS GGH GGPS1 GGT5 GK GK2 GLA GLB1 GLCE GLDC GLO1 GLRX GLRX2 GLS GLS2 GLUD1 GLUD2 GLUL GMDS GMPPA GMPPB GMPR GMPR2 GMPS GNE GNPAT GNPDA1 GNPDA2 GNPNAT1 GNS GOT1 GOT2 GPAA1 GPAM GPD1 GPD2 GPI GPT2 GPX1 GPX2 GPX4 GRHPR GSR GSS GSTZ1 GUK1 GUSB GYG1 GYG2 GYS1 H6PD HADHA HADHB HAGH HEXA HEXB HGD HK1 HK2 HK3 HKDC1 HLCS HMBS HMGCL HMGCR HMGCS2 HMOX1 HMOX2 HNMT HPRT1 HS2ST1 HS3ST6 HSD17B4 HSD17B7 HSD3B7 IDH1 IDH2 IDH3A IDH3B IDH3G IDI1 IDO1 IDUA IMPA1 IMPA2 IMPDH1 IMPDH2 INPP1 INPP4A INPP4B INPP5A INPP5B INPP5D INPPL1 IREB2 ISYNA1 ITPA ITPKA ITPKB IVD KMO KYAT1 KYNU LDHA LDHB LDHD LIPG LSS LTA4H MAN1A1 MAN1A2 MAN1B1 MAN2A1 MAN2A2 MAN2B1 MAN2C1 MANBA MANSC1 MAOA MAOB MAT1A MAT2A MAT2B MCAT MCCC1 MCCC2 MCEE MDH1 MDH2 ME1 ME2 ME3 MGAM MGAT1 MGAT2 MGAT4A MGAT4B MGAT5 MGST2 MGST3 MLYCD MMAA MMUT MOXD1 MPI MPO MTHFD1 MTHFD1L MTHFD2 MTMR3 MTR MVD MVK NADSYN1 NAGA NAGK NAGLU NAGS NANS NDST1 NDUFA10 NDUFA11 NDUFA12 NDUFA2 NDUFA3 NDUFA5 NDUFA6 NDUFA7 NDUFA8 NDUFA9 NDUFAB1 NDUFB1 NDUFB10 NDUFB2 NDUFB3 NDUFB4 NDUFB5 NDUFB6 NDUFB7 NDUFB8 NDUFB9 NDUFC2 NDUFS1 NDUFS2 NDUFS3 NDUFS4 NDUFS5 NDUFS6 NDUFS7 NDUFS8 NDUFV1 NDUFV2 NDUFV3 NEU1 NEU2 NME1 NME3 NME4 NME6 NME7 NMNAT3 NNMT NNT NOS1 NPR1 NPR2 NSDHL NSF NUDT2 NUDT5 NUDT9 OAT OCRL P4HA1 P4HA2 P4HB PAICS PANK2 PANK3 PANK4 PAPSS1 PAPSS2 PC PCBD1 PCCA PCCB PCK2 PCYT1A PCYT2 PDHA1 PDHA2 PDHB PDHX PDXK PDXP PEMT PFAS PFKFB2 PFKFB3 PFKFB4 PFKL PFKM PFKP PGAM1 PGAP1 PGD PGK1 PGK2 PGM1 PGM2 PGM3 PHGDH PHYH PI4K2A PI4KA PI4KB PIGA PIGB PIGG PIGH PIGK PIGM PIGN PIGO PIGQ PIGS PIGT PIGU PIGX PIK3C2A PIK3C2B PIK3C2G PIK3C3 PIK3CA PIK3CB PIK3CD PIK3R1 PIK3R2 PIK3R3 PIKFYVE PIP4K2A PIP4K2B PIP4K2C PIP5K1A PIPOX PKLR PKM PLA2G12A PLA2G2A PLA2G4A PLCB1 PLCB3 PLCB4 PLCD1 PLCD3 PLCD4 PLCG1 PLCG2 PLD1 PLOD1 PLOD2 PLOD3 PLPBP PLPP1 PLPP2 PLPP3 PMM1 PMM2 PMVK PNMT PNP PNPLA4 PPA2 PPAT PPCDC PPCS PPOX PRDX1 PRDX2 PRDX3 PRODH PRPS1 PRPS2 PSPH PTDSS2 PTEN PTGES PTGES2 PTGIS PTGR3 PTGS1 PTGS2 PYCR1 PYCR2 PYCR3 QPRT RBKS RDH10 RDH11 RDH13 RENBP RFK RPE RPIA RPN1 RPN2 RRM1 RRM2 SARDH SAT2 SCLY SCP2 SDHA SDHB SDHC SDHD SDS SEC11A SEC11C SEPHS1 SEPHS2 SETD7 SETDB1 SGPL1 SGPP1 SGSH SHMT1 SHMT2 SLC16A1 SLC16A7 SLC25A1 SLC25A10 SLC25A11 SLC25A12 SLC25A13 SLC25A15 SLC25A16 SLC25A19 SLC25A2 SLC25A20 SLC25A21 SLC25A22 SLC25A26 SLC25A3 SLC25A4 SLC25A5 SLC25A6 SLC27A2 SLC29A1 SLC2A1 SLC33A1 SLC35A1 SLC35A2 SLC35A3 SLC35B4 SLC35C1 SLC37A4 SLC6A6 SLC9A7 SMS SOAT1 SOD1 SOD2 SOD3 SORD SPCS1 SPCS2 SPCS3 SPHK2 SPR SPTLC1 SPTLC2 SQLE SRM ST3GAL1 ST3GAL4 ST3GAL6 ST6GALNAC1 STS SUCLA2 SUCLG1 SUCLG2 SULT1A1 SULT2B1 SUOX SYNJ1 SYNJ2 TALDO1 TBXAS1 TCIRG1 TGDS THNSL1 THTPA TK1 TK2 TKT TM7SF2 TMLHE TPI1 TPK1 TST TUSC3 TXNRD1 TXNRD2 TXNRD3 TYMP TYMS TYR TYRP1 UAP1 UAP1L1 UCK2 UEVLD UGCG UGDH UGP2 UMPS UPP1 UQCRB UQCRC1 UQCRC2 UQCRFS1 UQCRH UQCRQ UROD UROS UXS1 XDH XYLB XYLT2
